Gene lists read by software from the paper's tables and supplementary files (Rummagene). Names were converted to human gene symbols, whatever the organism studied; row order is not kept.

Genes (14): LPAR1 DNMT3A CDC37 POU5F1 PDLIM4 PROM1 BTF3 GAPDH PGF DNMT1 ERBB3 DNMT3B NTRK2 NTRK1
Column: CTM2-16-e70882-s002.docx-3-Gene

Paper: PMC13720898
